Gene lists read by software from the paper's tables and supplementary files (Rummagene). Names were converted to human gene symbols, whatever the organism studied; row order is not kept.

Genes (10): IL10 CXCR2 CSF3 CCL2 CXCL2 TNF IL1A CSF2 IL1B IL6
Column: 97320630018724.pdf-4-Unnamed_1

Paper: PMC10266365
